Paper: PMC8024484
Gene lists read by software from the paper's tables and supplementary files (Rummagene). Names were converted to human gene symbols, whatever the organism studied; row order is not kept.

Column: fcimb-11-653843.nxml--Primer
Caption: using the formula 2−△△Cq compared to GAPGH housekeeper gene control. The primers listed in **Table 2**  The primers of qRT-PCRTNF-αIL-6IL-1βTGF-βIL-10TLR2HMGB1MyD88GAPDH
Genes (5): GAPDH HMGB1 IL10 IL6 TLR2
